Paper: PMC5833725
Source: Rummagene, which extracts columns of genes from supplementary tables. Genes are given as human symbols even where the study used another organism, and not in the table's order.

Column: 41419_2017_68_MOESM2_ESM.docx-0-Unnamed_0
Caption: Kyoto, Japan. The background information of both cell lines is provided in Supplementary Table **2**  Supplementary table 2
Genes (10): PDGFRA, MYC, EGFR, ERBB3, PTEN, SMAD4, ALK, TP53, NOTCH2, NOTCH1
